Paper: PMC7384844
Source: Rummagene, which extracts columns of genes from supplementary tables. Genes are given as human symbols even where the study used another organism, and not in the table's order.

Column: ijo-57-03-0721.nxml--Gene
Caption: (Table II), as well as 48 apoptosis-inducible factors (Table SI) and 10 iron-related genes (**Table III**)  Altered expression of iron-related genes in ferrichrome-treated SUIT-2 cellsCYP7A1MIOXCYP3A7-CYP3A51PRHAGRFESDCYP2C18MUTYHNOS3SLC40A1EXO5
Genes (10): RFESD, CYP7A1, MUTYH, SLC40A1, CYP3A7-CYP3A51P, RHAG, NOS3, MIOX, CYP2C18, EXO5
